Gene lists read by software from the paper's tables and supplementary files (Rummagene). Names were converted to human gene symbols, whatever the organism studied; row order is not kept.

Genes (18): PARK7, DNAJC13, PINK1, PRKN, SYNJ1, HTRA2, SNCA, DNAJC6, GIGYF2, LRRK2, ATP13A2, PLA2G6, CHCHD2, EIF4G1, VPS13C, FBXO7, VPS35, UCHL1
Column: cells-08-00712.nxml--Loci
Caption: gene mutations participate in mitochondrial dysfunction and mitophagy disorder, including PINK1 and Parkin [51] (**Table 2**)  Overview of mitophagy or mitochondrial dynamics deficits in PD transgenic models. Overexpression or deficiency of PD-related genes, including SNCA, PRKN, PINK1, DJ-1, LRRK2, and GBA, contributes to mitophagy or defects in mitochondrial dynamics. α-syn, α-synuclein; DA, dopaminergic; GBA, glucocerebrosidase; LRRK2, Leucine-rich repeat kinase 2; PINK1, PTEN-induced putative kinase 1SNCAA53T α-syn overexpressionA30P α-syn overexpressionPRKNPINK1DJ-1LRRK2GBAGBA deficiency

Paper: PMC6678174
